Paper: PMC4877951
Source: Rummagene, which extracts columns of genes from supplementary tables. Genes are given as human symbols even where the study used another organism, and not in the table's order.

Column: 12862_2016_683_MOESM10_ESM.xlsx-mesUP_GOterms-Gene_Symbol
Genes (156): MEGF11 SLC6A5 PLA2R1 MDGA1 H2AZ2 PNLIPRP1 DNAH10 RDM1 PIWIL4 HHIPL1 AQP9 PRSS41 MRC1 FCN1 CELA3A H2AZ1 CHIT1 DMBT1 TOP2B ACE EDF1 SLC6A7 SLC25A5 PRSS12 DNAH1 ATP12A TRPM7 CD163L1 CPA2 LCP1 CKMT1A CHIA CHRD TRPM3 CD302 MDGA2 SLC25A6 CTHRC1 HLX PRKAR2A HELLS BIRC5 MEGF10 LY75 DNAH9 NKX3-1 CKMT2 SLC6A8 PIWIL1 TRPA1 FOXC1 AQP10 CKB SLC6A11 HHEX ANGPTL7 TRPM8 HMGB2 TNC CKM DYNC2H1 FOXL1 R3HDM4 MYRF PIWIL2 CDK1 FCN2 PRKAR2B TRPM5 TRPM4 TOP2A TSSK4 ODF2 TNR DNAH5 PNLIP PRSS8 SLC6A1 GAMT CELA3B ASCL4 GM2A PLS1 ARSL CDK3 NKX3-2 ARSD TNN CELA1 PNLIPRP2 CCNB1 AQP3 HDAC8 TMPRSS3 CD163 PIWIL3 DNAH11 SLC6A2 IDH3B TG CPA3 ATP1A3 TSSK1B ATP1A4 OIT3 CDK2 SLC6A6 VMP1 ATP4A SYCE2 HSCB TRPM1 LYPD1 CHI3L1 PACRG PLS3 SLC25A31 HMGB1 SLC6A4 STS ATP1A2 SLC6A3 CPA4 SLC6A14 ATP1A1 MRC2 TNXB MTFP1 PTPRQ CCNB1IP1 BDH2 MEP1A SLC9C1 SLC25A4 ASCL5 SLC6A9 DNAH7 CPA1 NSMCE2 MFAP4 CPB2 COX7A2L TRPM2 ANKRD54 MEP1B PLA2G1B IDH3A CELA2A SLC6A12 MALRD1 FOXC2 RFX4 CCNB2 TPSAB1 IFI44 DYNC1H1

Column: 12862_2016_683_MOESM10_ESM.xlsx-nemUP_GOterms-Gene_Symbol
Genes (167): FGF20 GGT1 SP8 FAM3B PAM PRSS23 RD3 TUBB2A RAB3IL1 TBC1D30 TRPC7 TACR3 TJP1 CREBRF PPP1R3E MEIS1 FCN1 PTPRA PTPRD TJP2 ANO2 HMX3 ALOXE3 FGF16 TNN TAF4B SLC23A1 ABCC5 DAPK2 ABCC1 CLIP3 DAPK1 DDC ANO1 TRPC4 KY KCNH2 LAMC2 TAF4 FGF9 TRPC6 MKNK2 ABCC10 ABCC8 SLC8A1 RAB3IP OPLAH TNXB JUN METRNL KCNC4 ALOX12 FGF18 TUBB3 KCNC1 SLC23A2 ADAMTSL4 HNRNPAB ALOX5 ABCC2 SNAPC4 GLIPR2 ALOX12B FAT2 TRPC1 STOX1 SLC8A3 TRPC3 SMTN MFAP4 KCNH5 CNGA1 INF2 SYTL4 DCHS1 TUBB4B EGR2 TUBB1 SLC7A2 PTPRF DSCAM ABCC3 KCNC2 PTPRS STOX2 DMRTA1 MMS22L METRN RASEF ABCC6 FGF8 SLC7A3 TACR1 NPR2 SPATA13 TACR2 PKDREJ FIBCD1 DLL4 FAT3 PDE3A TJP3 EGR1 DSCAML1 PKD1L3 CNGA4 MEIS2 SP9 PDZD7 MARVELD1 SACS DAPK3 ALOX15B NPR1 TUBB4A CLSTN1 KCNH7 SEMA5A TMPRSS9 CRAT KCNK13 MOS DMRT3 SKI PPP1R3D EGR3 CNGA3 PAPPA MKNK1 LAMC1 DIO3 FAT4 ALOX15 CLSTN3 TNC TUBB ABCC11 KCNH1 ARHGEF9 ANO6 LAMC3 ARL2BP TAGLN2 SLC52A3 TRIM56 FAT1 ANO3 TUBB2B DLL1 USH1G TAGLN3 CASR PDE3B SKIL FCN2 ABCC9 PTPRE DIO1 HES1 TNR SYTL5 CDH23 HMX2 JUND PAPPA2 ABCC4 MEIS3

Column: 12862_2016_683_MOESM10_ESM.xlsx-tenUP_GOterms-Gene_Symbol
Genes (222): CSRP3 CSGALNACT2 ENPP5 DNASE1L3 TGM1 ARX FURIN CYP3A5 TMPRSS15 PLCL1 GLRA3 ADRA1A GFI1 CHRNA9 PLCD4 SNAPC4 SP5 RAPGEF5 LGR6 AOC1 ELAVL1 FAT2 ABCC4 LHX3 SLC1A7 RUNX3 MEOX1 GPX5 CHRNA10 CPS1 LHX4 DNASE1L2 PAPPA CMTM6 CHRNA7 SOX14 GRIA2 MAPK8IP1 FUCA1 GUCY1A1 EMX1 LGR5 SPACA4 ABCC10 GUCY1A2 OBSCN GUCY1B1 SEPSECS NINJ1 CYP1B1 ABCC2 CCDC141 SLC6A15 TTN ZIC2 ZSWIM7 TRPA1 MYO3B KNDC1 ODAD2 AVIL FAT4 SOX21 ACSL1 COL15A1 PLCD3 ACSL5 CYP1A1 MEOX2 SLC1A3 BARX2 TMC1 CHST4 TREX1 CAD PRDM12 CDK5R2 TAGLN2 CHST2 ADRA1D SCGN RAPGEF3 ENPP4 CDH23 DCAKD EDIL3 NOS1 GRIA3 GRIA1 CYP1A2 FGF3 CYP3A4 TSPAN9 HEY2 ABCC9 NPR1 LHX5 GRIN1 GRIK3 FGF10 ALAS2 ABCC5 CSRP2 ARFGEF3 ALAS1 ACSL6 DCHS1 PCSK4 ABCC11 PLCL2 SLC1A6 OTP MAPK8IP2 WNT16 GSX1 GRIK1 TAGLN3 FAT1 DNASE1L1 PKHD1 PLA2G4A FUCA2 VIL1 ABCC1 HYKK CYP17A1 SYN1 ADRB1 SLC6A20 CHRDL2 HEY1 CHST3 ELAVL4 GSN LAMC1 PCSK1 GSX2 GRIK2 GLUL PTCHD3 TMC2 ELAVL2 PIM3 MYLK2 RDH5 VILL MYLK3 ADRB3 NSMF ARC GPX6 PTCHD1 CDK5R1 PDE1B RUNX2 ZIC1 RUNX1 SLC1A1 PKHD1L1 SLC1A2 MYO3A ABCC8 NOS2 SLC6A17 ADRB2 TRIM3 PCSK6 GLRA1 ABCC6 LHX1 TRIM56 NPR2 NOS3 PRDM6 RAPGEF4 SCIN HSD17B6 HMCN2 PLCD1 CALB2 GALNT1 PAPPA2 GRIK5 LAMC2 PIM1 WBP1 SIX3 ZIC3 LGR4 F13A1 APBA1 COL18A1 PKD1L3 PCSK5 HRH2 DHRS9 PKDREJ ABTB1 NKX1-1 SYN3 TSPAN4 DCBLD2 OBSL1 ABCC3 CHST7 ADRA1B CSGALNACT1 CHST1 EMX2 LAMC3 SLC6A18 SLC6A19 PGP ACE FGF7 CHRFAM7A EIF2B3 PGGHG SPIRE2 PLCH1 PPIB GPX3

Column: 12862_2016_683_MOESM10_ESM.xlsx-Human_GOqueries-GeneSymbol
Genes (630): STS INF2 IFI44 FOXL1 PRKAR2B PDZD7 RASL11B ADRB1 ZIC1 TRPM1 CHST7 SLC1A3 CSGALNACT1 RDH16 GLRA1 PRDM12 RD3 TACR1 ZIC3 CD163L1 ALOX15 FUCA1 SCGN CATSPERT PPIB GRIK4 RAPGEF4 CLSTN3 KCNK12 CNGA1 JUND CPA2 PLS1 SKIL SLC25A5 DNAH5 SPMAP2L HLX MYRF GUCY1B1 TG METRNL VMP1 CLIP4 CPA1 DCHS2 ATP4A ADRA1D SYCE2 ARL2BP ANO3 FAM124B SLC7A4 NOS2 RAPGEF3 GRIA1 LAMC2 PTPRF FOXC1 DNAH2 TTC34 DYNLT5 KCNC4 MYRFL GSX1 SACS HELLS TNN OIT3 TAF4B PNLIPRP3 CELA1 OBSCN ZSWIM7 MKNK2 ABCC5 UNC93A PAPPA PLCD4 RAPGEF5 DNAH3 DNASE1L3 SIX6 HHIPL2 CCNB1 EFHB SLC6A9 GPX3 TPSAB1 SLC6A3 NPR1 TSSK2 CDK3 PLCD1 PDE3B EMX1 GRIK5 SLC25A4 ALOX12 TRPM6 GPX5 BARX2 SP9 CPB1 TUBB2B CHIA CHRD METRN ALOX5 SMTN TAF4 GSN DDC TRPC5 RAB3IL1 CASR ABTB1 DYNC2H1 SLC8A1 GRIA2 TRPA1 PRSS12 FAT3 TUBB4A CTRC ANKRD60 DSCAM SLC9C2 GGTLC1 EGR2 ASCL5 HMX2 TMC3 CD302 DNAH9 SPIRE2 OPLAH SEPSECS TSPAN9 RDH5 TMPRSS15 DNAH11 GLUL CACHD1 TOP2B MKNK1 TRPC3 FHDC1 DLL1 DMRT3 LGR6 PKD1L3 CSRP2 MYO3A IFI44L HHEX SLC25A6 TACR3 PRSS33 SP5 CHRNA10 ELAVL4 RUNX1 TUBB MARVELD1 SLC6A8 GRIK1 FGF17 RUNX3 SLC6A15 R3HDM4 FGF10 TEX26 ABCC8 CDH23 TMEM121B HSD17B6 DAPK2 CIMIP2A TRPM8 TPSG1 ANO1 CLSTN2 PLA2R1 ARHGEF9 TRPC6 GALNT1 EDF1 ABCC2 GAMT DMRTA1 CLSTN1 CHST6 PNLIPRP2 CHST5 SLC6A12 MFAP4 HHIPL1 SYN1 SYN3 NOS1 KCNC3 PTCHD4 MALRD1 GUCY1A1 DMBT1 CSMD1 FAT2 PLA2G1B MEIS1 EGR1 FAM124A AVIL PTCHD3 GRIA4 ATP1A4 SLC1A1 NPR2 MEGF10 SVEP1 PEAR1 PGGHG SLC7A3 MDGA1 CKB SLC25A31 PTCHD1 TRPM3 CNGA2 PDE1A CHRNA7 TPSB2 DAPK3 SLC1A7 IDH3A TRIM3 PCSK6 FGF3 PPP1R3E SLC6A4 CNGA3 CFAP77 MEOX1 GLRA2 MAPK8IP2 CPB2 PLA2G4A TRPM7 ARFGEF3 CMTM6 TSSK4 CREBRF SLC6A5 FGF16 LY75 RASEF LOC102724197 STOX2 SNAPC4 PLCL1 TOP2A LCP1 SLC6A7 OVCH2 ANKUB1 SLC1A6 SLC6A14 MRC1 PIWIL1 FURIN ODAD2 NINJ1 KCNH8 PRSS56 NWD1 CYP1B1 CSMD3 TUBB3 ACSL6 H2AZ2 ALOX12B HEY1 CHST3 TJP3 ZIC2 FAT4 CHST4 DNAH8 PAPPA2 MEP1A TGM1 SLC6A2 TRIM2 CHRNA9 ANO2 ELAVL3 ABCC6 LAMC3 ATP1A3 SIX3 CHRFAM7A CSGALNACT2 DCAKD TNC SCIN CDK2 TPSD1 PNLIP GSX2 KCNH6 CNGA4 SLC23A2 SOX21 CHST2 WBP1L ELAVL1 GRIA3 CTHRC1 LYPD1 DCHS1 MEP1B GALNT13 RFX4 LACTBL1 GRIK2 VIL1 SYTL4 ABCC9 SLC60A1 ABCC11 DRC9 CELA2B GGT1 APBA2 TUBB4B ABCC10 AQP3 MEIS3 PALD1 OBSL1 LHX1 GRIN1 TMTC2 APBA1 DNAH6 PDE1C ZCWPW1 TNXB MDGA2 CYP17A1 H2AZ1 FIBCD1 ANKRD54 PPP1R3D ARHGEF4 TAGLN2 SLC23A1 KCNH4 GPX6 TRPC7 CDK5R2 HNRNPAB CCDC141 ANO6 PCSK5 MOS TRPM5 ANKS4B SLC7A1 PTPRE PRDM6 ARC ADRA1B TMC1 HMX3 CSRP3 DSCAML1 TJP2 TRPM2 ADRB3 CPA3 SLC6A11 TBC1D30 ARSD COL18A1 PLCL2 CYP3A7-CYP3A51P TSPAN4 FGF20 SPATA13 CPS1 PDE3A GUCY1A2 CELA3A PIM3 ALOX15B FGF18 SP8 HSCB TRPM4 PKHD1L1 PRSS21 NWD2 NSMCE2 ABCC3 SLC1A2 KCNH5 RUNX2 TSSK1B TRIM56 VWA5B1 STOX1 MEGF11 TAGLN3 SLC6A20 CPA6 TJP1 DIO3 CCNB1IP1 ALOXE3 WNT16 COL15A1 COX7A2L PAM DNAH17 EIF2B3 HRH2 PKDREJ CHI3L2 SPACA4 HMGB2 SLC6A19 CYP1A2 KCNH2 LHX3 FUCA2 FCN2 FGF7 TACR2 HMCN1 PLCD3 EMX2 DHRS9 RAB3IP PTPRQ PRSS8 MEIS2 PIM1 MYLK3 CDK1 FOXC2 PRSS23 PCSK1 SLC6A1 TTN CYP3A5 SLC6A18 SDR9C7 CHIT1 ALAS2 FOXG1 PRKAR2A FAT1 PTPRD PIWIL2 PRSS35 USH1G DPT HMGB1 BDH2 EDIL3 ABCC12 CCNJ KCNK13 CLIP3 BIRC5 ENPP5 CHI3L1 SOX14 MYLK4 AQP9 ANO4 LY75-CD302 PTPRS CALB2 HES1 ADRB2 HYKK MYLK2 DAPK1 KCNC1 DNAH12 LRRC74B DYNC1H1 TUBB8 NKX1-1 TRPC4 SKI SLC8A3 CKMT2 CELA3B PLS3 WBP1 VILL SYTL5 ANO7 CKMT1A ENPP4 PDE1B LHX4 ALAS1 KCNC2 ANGPTL7 FGF9 MRC2 GM2A SLC6A6 PLCH1 IDH3B NOS3 ASCL4 ATP1A2 ACE ELAVL2 THSD4 PIWIL4 FCN1 LHX5 BTBD16 ANO5 HDAC8 CYP1A1 CHRDL2 PKHD1 CIMIP2B KCNH1 MAPK8IP1 KY TREX1 KCNH3 MMS22L DNAH14 ATP1A1 PACRG PCSK4 LGR5 DIO1 NSMF SEMA5A PLCH2 GLIPR2 ATP12A GFI1 CKM FGF8 GRIK3 TRPC1 ARSF CELA2A DNAH1 ACSL1 NKX3-2 CKMT1B DNAH7 ACSL5 HEY2 SLC9C1 CYP3A7 SPATA31H1 LGR4 TNR DLL4 ARX PRSS41 EGR3 SLC7A2 ABCC1 DNASE1L1 MTFP1 TUBB1 HMCN2 PNLIPRP1 NKX3-1 DNASE1L2 CHST1 TUBB2A FAM3B SLC6A13 AQP10 GLRA3 CPA5 DNAH10 PTPRA KNDC1 CAD CDK5R1 ODF2 CYP3A4 F13A1 PIWIL3 CRAT CPA4 SLC52A3 SLC6A17 ARSH ARSL SYN2 ADRA1A CCNB2 LAMC1 RDM1 SLC8A2 MEOX2 CD163 JUN ADAMTSL4 TMPRSS9 MYO3B KCNH7 OTP PKD1L2 SEMA5B PGP AOC1 DCBLD2 ABCC4 TMC2 GGTLC2 CSMD2 TMPRSS3
